Gene lists read by software from the paper's tables and supplementary files (Rummagene). Names were converted to human gene symbols, whatever the organism studied; row order is not kept.

Genes (6): CCN2, FKBP10, FN1, MMP1, MMP3, SERPINE1
Column: 41401_2020_Article_381.nxml--Gene
Caption: thermal cycler (Stratagene, La Jolla, CA, USA) with Power SYBR Green PCR master mix (**2**)  Primers used in quantitative PCR analysisCOL-1COL-3CTGFFNPAI-1α-SMAHSP-47FKBP10MMP1MMP3β-ACTIN

Paper: PMC7608201
